Paper: PMC12066502
Gene lists read by software from the paper's tables and supplementary files (Rummagene). Names were converted to human gene symbols, whatever the organism studied; row order is not kept.

Column: fimmu-16-1565953.nxml-Table_1-Marker
Genes (7): CD274 CD47 CD68 CD80 HMGB1 HTATIP2 MRC1
